Gene lists read by software from the paper's tables and supplementary files (Rummagene). Names were converted to human gene symbols, whatever the organism studied; row order is not kept.

Genes (7): IL6, LBP, CCL2, IL10, CXCL10, IL2, CALCA
Column: koni-07-08-1450710-s001.docx-0-Unnamed_0
Caption: 2017ONCOIMM0861R-s01.docx

Paper: PMC6136859
